Paper: PMC3615441
Gene lists read by software from the paper's tables and supplementary files (Rummagene). Names were converted to human gene symbols, whatever the organism studied; row order is not kept.

Column: v1.xml-Table_1-Gene
Genes (6): ABCB1, BDNF, CRHR1, HTR2A, NR3C1, SLC6A4
